Source: Rummagene, which extracts columns of genes from supplementary tables. Genes are given as human symbols even where the study used another organism, and not in the table's order.

Genes (18): STMN1, TUBA1B, MYL12B, ACTN4, PPP1R12A, NHERF1, MYH10, GDI2, ACTB, ARHGDIB, TUBB4B, TUBB, EZR, TPM4, CFL1, VIM, CORO1A, TBCA
Column: 12977_2015_Article_203.nxml--Gene
Caption: and the cytoskeleton influence mitochondrial functions including respiratory activity, fusion/fission processes and ROS biogenesis [**3**]  Selection of proteins deregulated at least ±2.0-fold in Jurkat-Tat101 versus control cellsCORO1AMYL12BEZRSEPT2CFL1ACTN4TUBB2CSLC9A3R1PPP1R12ATPM4TBCAVIMGDI2TUBA1BTUBBMYH10ARHGDIBSTMN1TMSL3ACTB

Genes (41): UXT, TIMM17A, SLC25A3, SLC25A5, TOMM40L, UCP3, SLC25A20, SLC25A37, TIMM17B, SLC25A24, UCP1, SLC25A23, TP53, SLC25A30, SLC25A21, TOMM70, STARD3, TIMM23, SLC25A27, TSPO, SLC25A2, TIMM22, SOD2, TOMM20, SLC25A4, TOMM22, TIMM8A, SLC25A22, TIMM10, TIMM50, TOMM34, TOMM40, TIMM8B, TIMM44, SLC25A17, SLC25A19, SOD1, SLC25A25, SLC25A31, TIMM9, UCP2
Column: 12977_2015_Article_203.nxml--C_1

Paper: PMC4571071
